Paper: PMC9365698
Source: Rummagene, which extracts columns of genes from supplementary tables. Genes are given as human symbols even where the study used another organism, and not in the table's order.

Column: 41586_2022_5028_MOESM6_ESM.xlsx-Figure1_heatmap-Prey
Caption: **Source data**  Source Data Figs. 1–4
Genes (171): ALCAM, APLP2, APP, BST2, BTLA, CADM1, CD160, CD177, CD2, CD200, CD200R1, CD209, CD22, CD226, CD24, CD244, CD248, CD27, CD274, CD28, CD320, CD34, CD38, CD40, CD40LG, CD44, CD46, CD47, CD52, CD55, CD58, CD6, CD70, CD72, CD74, CD80, CD84, CD86, CD93, CD96, CDH1, CDH2, CEACAM1, CEACAM5, CEACAM6, CEACAM8, CHL1, CLEC2D, CNTN1, CR2, CRTAM, CSF1, CSF1R, CTLA4, DSC1, DSC2, DSC3, DSG1, DSG2, EFNB1, EPHA2, EPHA4, EPHB1, EPHB2, ESAM, F11R, FAS, FASLG, FCER2, FGFR1, FGFR2, FGFR4, FLT3, GLG1, ICAM1, ICAM2, ICAM3, ICAM4, ICOS, ICOSLG, IFNGR1, IL1RAP, IL6R, IL6ST, JAG1, JAG2, JAM2, JAM3, JAML, KIR2DL5A, KIR3DL1, KIR3DL2, KIR3DS1, KLRB1, KLRF1, KLRG1, KLRK1, L1CAM, LAIR1, LILRA4, LILRB1, LILRB2, LILRB4, LRP10, LY9, MCAM, MPZL1, MRC1, NCAM1, NECTIN1, NECTIN2, NRCAM, OLR1, PDCD1, PECAM1, PI16, PIGR, PLAUR, PLXNB2, PLXNB3, PLXNC1, PLXND1, PODXL, PTPRC, PTPRF, PVR, SDC1, SELL, SELP, SELPLG, SEMA4A, SEMA4C, SEMA4D, SEMA7A, SIGLEC1, SIGLEC10, SIRPA, SIRPG, SLAMF1, SLAMF6, SLAMF7, SLAMF8, SLITRK4, SPN, TGFBR3, THY1, TIGIT, TNF, TNFRSF10A, TNFRSF10C, TNFRSF13B, TNFRSF13C, TNFRSF14, TNFRSF17, TNFRSF1B, TNFRSF21, TNFRSF4, TNFRSF8, TNFRSF9, TNFSF10, TNFSF11, TNFSF12, TNFSF13, TNFSF13B, TNFSF14, TNFSF4, TNFSF9, ULBP3, VASN, VCAM1, VSIR

Column: 41586_2022_5028_MOESM6_ESM.xlsx-Figure1_heatmap-Bait
Caption: **Source data**  Source Data Figs. 1–4
Genes (169): ALCAM, APLP2, APP, BST2, BTLA, CADM1, CD160, CD177, CD2, CD200, CD200R1, CD209, CD22, CD226, CD24, CD248, CD27, CD274, CD28, CD320, CD34, CD38, CD40, CD40LG, CD44, CD46, CD47, CD48, CD52, CD55, CD58, CD6, CD70, CD72, CD74, CD80, CD84, CD86, CD93, CD96, CDH1, CDH2, CEACAM1, CEACAM5, CEACAM6, CEACAM8, CHL1, CLEC2B, CLEC2D, CNTN1, CR2, CRTAM, CSF1, CSF1R, CTLA4, DSC1, DSC2, DSC3, DSG1, DSG2, EFNB1, EPHA2, EPHA4, EPHB1, EPHB2, ESAM, F11R, FAS, FASLG, FCER2, FGFR1, FGFR2, FGFR4, FLT3LG, GLG1, ICAM1, ICAM2, ICAM3, ICAM4, ICOS, ICOSLG, IFNGR1, IL1RAP, IL6R, IL6ST, JAG1, JAG2, JAM2, JAM3, JAML, KIR2DL5A, KIR3DL2, KIR3DS1, KLRB1, KLRG1, KLRK1, L1CAM, LAIR1, LILRA4, LILRB1, LILRB2, LILRB4, LRP10, LY9, MCAM, MPZL1, MRC1, NCAM1, NECTIN1, NECTIN2, NRCAM, OLR1, PDCD1, PECAM1, PI16, PIGR, PLAUR, PLXNB2, PLXNB3, PLXNC1, PLXND1, PODXL, PTPRC, PTPRF, PVR, SDC1, SELL, SELP, SELPLG, SEMA4A, SEMA4C, SEMA4D, SEMA7A, SIGLEC1, SIGLEC10, SIRPA, SIRPG, SLAMF1, SLAMF6, SLAMF7, SLAMF8, SLITRK4, SPN, TGFBR3, THY1, TIGIT, TNF, TNFRSF10A, TNFRSF10C, TNFRSF13B, TNFRSF13C, TNFRSF14, TNFRSF17, TNFRSF1B, TNFRSF21, TNFRSF4, TNFRSF8, TNFRSF9, TNFSF10, TNFSF11, TNFSF12, TNFSF13, TNFSF13B, TNFSF4, TNFSF9, ULBP3, VASN, VCAM1, VSIR

Column: 41586_2022_5028_MOESM6_ESM.xlsx-Figure1_network-Bait_1
Caption: **Source data**  Source Data Figs. 1–4
Genes (107): ALCAM, APLP2, APP, CADM1, CD160, CD2, CD200R1, CD226, CD27, CD274, CD28, CD300LF, CD40, CD46, CD48, CD5, CD52, CD55, CD58, CD84, CDH1, CEACAM1, CEACAM6, CHL1, CLEC2B, CNTN1, CSF1R, CTLA4, DLL1, DSC1, DSC2, DSC3, EPHA2, EPHA4, EPHB1, EPHB2, ESAM, F11R, FASLG, FCER2, FGFR4, FLT3LG, ICAM1, ICAM3, ICAM4, ICOS, IFNGR1, IL6R, IL6ST, JAM2, JAM3, JAML, KLRB1, L1CAM, LAIR1, LILRA4, LILRB1, LILRB2, LILRB4, LY9, MCAM, MPZL1, MRC1, NCAM1, NCR1, NECTIN1, NECTIN2, OLR1, OSCAR, PDCD1, PECAM1, PIGR, PLAUR, PLXNB2, PLXNC1, PLXND1, PTPRC, PTPRF, PVR, SDC2, SELL, SELP, SEMA4D, SIGLEC1, SIRPA, SIRPG, SLAMF1, SLAMF6, SLAMF7, SLAMF8, TFRC, TNF, TNFRSF10A, TNFRSF10C, TNFRSF13B, TNFRSF14, TNFRSF17, TNFRSF21, TNFRSF8, TNFRSF9, TNFSF11, TNFSF13, TNFSF13B, TNFSF4, ULBP3, VASN, VCAM1

Column: 41586_2022_5028_MOESM6_ESM.xlsx-Figure1_network-Prey_1
Caption: **Source data**  Source Data Figs. 1–4
Genes (121): ALCAM, APLP2, BST2, BTLA, CADM1, CD177, CD2, CD200, CD209, CD22, CD226, CD24, CD244, CD248, CD300LF, CD320, CD34, CD38, CD40LG, CD44, CD47, CD48, CD5, CD6, CD70, CD72, CD74, CD80, CD84, CD86, CD93, CD96, CDH1, CDH2, CEACAM1, CEACAM5, CEACAM6, CEACAM8, CHL1, CLEC2D, CNTN1, CR2, CRTAM, CSF1, DSG1, DSG2, EFNB1, ESAM, F11R, FAS, FCER2, FCRL1, FGFR1, FGFR2, FGFR4, FLT3, GLG1, ICAM1, ICAM2, ICOSLG, IL1RAP, JAG1, JAG2, JAM2, JAM3, KIR2DL5A, KIR3DL1, KIR3DL2, KIR3DS1, KLRF1, KLRG1, KLRK1, L1CAM, LAIR1, LILRB1, LILRB2, LRP10, LY9, MPZL1, NCAM1, NECTIN1, NECTIN2, NRCAM, PDCD1, PECAM1, PI16, PIGR, PLAUR, PLXNB3, PODXL, PTGFRN, PTPRC, SELPLG, SEMA4A, SEMA4C, SEMA4D, SEMA7A, SIGLEC10, SLAMF1, SLAMF6, SLAMF7, SLAMF8, SLITRK4, SPN, TGFBR3, THY1, TIGIT, TMEM106B, TNFRSF13C, TNFRSF14, TNFRSF17, TNFRSF1B, TNFRSF4, TNFSF10, TNFSF12, TNFSF13, TNFSF13B, TNFSF14, TNFSF9, VCAM1, VSIR

Column: 41586_2022_5028_MOESM6_ESM.xlsx-Figure2_network-Gene_L
Caption: **Source data**  Source Data Figs. 1–4
Genes (84): ALCAM, APLP2, APP, BST2, BTLA, CADM1, CD160, CD177, CD2, CD200, CD209, CD244, CD274, CD40LG, CD44, CD47, CD6, CD70, CD80, CD86, CD96, CDH1, CDH2, CEACAM1, CEACAM5, CHL1, CLEC2B, CLEC2D, CNTN1, CSF1, DSG1, DSG2, EFNB1, F11R, FASLG, FCER2, FGFR4, FLT3LG, GLG1, GP1BA, HLA-F, ICAM1, ICAM2, ICAM3, ICOSLG, IL1RAP, JAG1, JAG2, JAM3, KIR2DL5A, KLRG1, L1CAM, LAIR1, NCAM1, NECTIN1, NECTIN2, OLR1, PECAM1, PI16, PLXNB3, PVR, SELL, SELP, SELPLG, SEMA4A, SEMA4C, SEMA4D, SEMA7A, SLAMF1, SLAMF6, THY1, TIGIT, TNF, TNFSF10, TNFSF11, TNFSF12, TNFSF13, TNFSF13B, TNFSF14, TNFSF4, TNFSF9, ULBP3, VCAM1, VSIR

Column: 41586_2022_5028_MOESM6_ESM.xlsx-Figure2_network-Gene_R
Caption: **Source data**  Source Data Figs. 1–4
Genes (82): ALCAM, CADM1, CD200R1, CD226, CD27, CD28, CD40, CD46, CD48, CD55, CD58, CD72, CD80, CD8A, CDH1, CEACAM1, CR2, CRTAM, CSF1R, CTLA4, DSC1, DSC2, DSC3, EPHA2, EPHA4, EPHB1, EPHB2, F11R, FAS, FCER2, FGFR1, FLT3, HLA-F, ICAM3, ICOS, JAM3, KIR3DL1, KIR3DL2, KIR3DS1, KLRB1, KLRF1, KLRK1, L1CAM, LILRA4, LILRB1, LILRB2, LILRB4, MCAM, NCAM1, NECTIN1, NECTIN2, NRCAM, PDCD1, PECAM1, PIGR, PLXNB2, PLXNC1, PLXND1, PTPRF, PVR, SDC2, SELPLG, SEMA4D, SIRPA, SIRPG, SLAMF1, SLAMF6, SLITRK4, TGFBR3, TIGIT, TNFRSF10A, TNFRSF10C, TNFRSF13B, TNFRSF13C, TNFRSF14, TNFRSF17, TNFRSF1B, TNFRSF21, TNFRSF4, TNFRSF8, TNFRSF9, VASN

Column: 41586_2022_5028_MOESM6_ESM.xlsx-Figure4_cellcell-Protein; 41586_2022_5028_MOESM6_ESM.xlsx-Figure4_activation-Protein
Caption: **Source data**  Source Data Figs. 1–4
Genes (24): APLP2, CD209, CD320, CD58, CD80, CD93, CDH2, CHL1, CNTN1, EFNB1, ICAM1, IFNGR1, IL1RAP, JAG1, L1CAM, MCAM, NRCAM, OLR1, PI16, PTPRF, SIRPA, SLITRK4, VASN, VSIR

Column: 41586_2022_5028_MOESM6_ESM.xlsx-Figure4_comparison-condition
Caption: **Source data**  Source Data Figs. 1–4
Genes (9): CD209, CD58, CD80, EFNB1, ICAM1, IFNGR1, SEMA4D, SIRPA, VSIR

Column: 41586_2022_5028_MOESM4_ESM.xlsx-Table_1-Unnamed_1
Caption: ectodomains of cell-surface proteins detectable in a previous high-resolution proteomics survey of peripheral immune cells**1**  Supplementary Tables 1–6, which include the pan-leukocyte surface protein library, the full matrix of interaction screen binding data, the curated interactions from the immunology literature, statistical testing of cell pair affinity distributions, the abbreviations used for describing immune cell populations and a list of differentially expressed genes in tumour-infiltrating kidney immune cells
Genes (577): ACE, ACVR1, ADAM10, ADAM15, ADAM17, ADAM19, ADAM28, ADAM8, ADAM9, ALCAM, ALK, ALPL, AMIGO3, ANPEP, ANTXR2, APLP2, APMAP, APP, ASGR2, ATP1B1, ATP1B3, ATP6AP2, B2M, BCAM, BSG, BST1, BST2, BTLA, BTN2A1, BTN3A1, BTN3A2, BTN3A3, C16orf54, C1orf162, C2CD2L, C5orf15, C6orf89, CA12, CA4, CADM1, CANT1, CCDC47, CD101, CD109, CD14, CD160, CD163, CD177, CD180, CD19, CD1A, CD1B, CD1C, CD1D, CD1E, CD2, CD200, CD200R1, CD207, CD209, CD22, CD226, CD24, CD244, CD248, CD27, CD274, CD276, CD28, CD300A, CD300E, CD300LB, CD300LF, CD300LG, CD302, CD320, CD33, CD34, CD36, CD38, CD3D, CD3E, CD3G, CD4, CD40, CD40LG, CD44, CD46, CD47, CD48, CD5, CD52, CD55, CD58, CD59, CD6, CD68, CD69, CD7, CD70, CD72, CD74, CD79A, CD79B, CD80, CD83, CD84, CD86, CD8A, CD8B, CD93, CD96, CD99, CD99L2, CDCP1, CDH1, CDH13, CDH17, CDH2, CDH5, CDH6, CEACAM1, CEACAM21, CEACAM3, CEACAM4, CEACAM5, CEACAM6, CEACAM8, CEMIP2, CHL1, CIAO3, CKAP4, CLEC10A, CLEC12A, CLEC17A, CLEC1B, CLEC2B, CLEC2D, CLEC4A, CLEC4C, CLEC4D, CLEC4E, CLEC5A, CLEC7A, CLSTN1, CLSTN3, CNNM4, CNTN1, CPD, CPM, CR1, CR2, CRIM1, CRLF2, CRTAM, CSF1, CSF1R, CSF2RA, CSF2RB, CSF3R, CTLA4, CX3CL1, CXCL16, DDR1, DDR2, DLL1, DLL4, DPEP2, DPP4, DSC1, DSC2, DSC3, DSCAML1, DSG1, DSG2, ECE1, EFNB1, EGF, ELAPOR1, EMB, EMC1, ENG, ENPP1, ENPP3, ENPP4, EPCAM, EPHA1, EPHA2, EPHA4, EPHB1, EPHB2, ERBB2, ESAM, EVI2A, EVI2B, F11R, FAM234A, FAM241A, FAM241B, FAS, FASLG, FCAMR, FCAR, FCER1A, FCER2, FCGR1A, FCGR2A, FCGR2B, FCGR3A, FCGR3B, FCGRT, FCMR, FCRL1, FCRL2, FCRL3, FCRL4, FCRL5, FGFR1, FGFR2, FGFR3, FGFR4, FLT3, FLT3LG, FNDC3A, FNDC3B, FOLR2, FZD10, FZD4, FZD9, GALNT1, GFRA2, GGT1, GINM1, GLG1, GLIPR1, GLMP, GOLM2, GP1BA, GP1BB, GP5, GP6, GP9, GPA33, GPC4, GPNMB, GYPA, HAVCR2, HCST, HEG1, HFE, HLA-E, HLA-F, HLA-G, ICAM1, ICAM2, ICAM3, ICAM4, ICOS, ICOSLG, IFNGR1, IGF1R, IGF2R, IGFLR1, IGSF6, IGSF8, IL10RB, IL12RB1, IL12RB2, IL15RA, IL17RA, IL18R1, IL1R1, IL1R2, IL1RAP, IL21R, IL27RA, IL2RA, IL2RB, IL2RG, IL33R, IL3RA, IL4R, IL5RA, IL6R, IL6ST, IL7R, IL9R, INSR, ITFG1, ITGA1, ITGA2, ITGA2B, ITGA4, ITGA5, ITGA6, ITGAD, ITGAE, ITGAL, ITGAM, ITGAV, ITGAX, ITGB1, ITGB2, ITGB3, ITGB4, ITGB5, ITGB7, ITGB8, ITM2A, ITM2B, ITM2C, JAG1, JAG2, JAM2, JAM3, JAML, JTB, KEL, KIAA2013, KIR2DL1, KIR2DL2, KIR2DL3, KIR2DL4, KIR2DL5A, KIR2DS2, KIR3DL1, KIR3DL2, KIR3DS1, KIT, KLRB1, KLRC1, KLRC2, KLRD1, KLRF1, KLRG1, KLRK1, KTN1, L1CAM, LAG3, LAIR1, LAMP1, LAMP2, LAMP3, LAMP5, LDLR, LEPR, LIFR, LILRA2, LILRA4, LILRA5, LILRB1, LILRB2, LILRB3, LILRB4, LMAN1, LMAN2, LMAN2L, LNPEP, LPL, LRIG1, LRP10, LRP8, LRRC15, LRRC25, LRRC32, LSR, LTB, LY6E, LY6G6F, LY75, LY9, LYNX1, LYPD2, LYVE1, M6PR, MAGT1, MARCO, MCAM, MCEMP1, MEGF10, MEGF9, MELTF, MERTK, MET, MILR1, MME, MMP25, MOSPD2, MPEG1, MPL, MPZL1, MPZL2, MR1, MRC1, MRC2, MST1R, MUC1, NCAM1, NCLN, NCR1, NCR2, NCR3, NCSTN, NECTIN1, NECTIN2, NEGR1, NFAM1, NOMO2, NOTCH4, NPTN, NRCAM, NRP1, NRP2, NRROS, NT5E, NTRK1, OLR1, OSCAR, OSTM1, PAM, PCDH11X, PCDH17, PDCD1, PDGFRB, PEAR1, PECAM1, PI16, PIGR, PIGT, PIK3IP1, PILRA, PLAUR, PLVAP, PLXDC2, PLXNB2, PLXNB3, PLXNC1, PLXND1, PNPLA2, PODXL, PRNP, PROCR, PROM1, PTGFRN, PTK7, PTPRA, PTPRC, PTPRCAP, PTPRE, PTPRF, PTPRJ, PTPRK, PTPRO, PTTG1IP, PVR, RECK, RELL1, RELT, RET, RNF130, SCARF1, SDC1, SDC2, SDC4, SDK2, SEL1L, SEL1L3, SELL, SELP, SELPLG, SEMA4A, SEMA4B, SEMA4C, SEMA4D, SEMA6B, SEMA7A, SIDT1, SIDT2, SIGIRR, SIGLEC1, SIGLEC10, SIGLEC14, SIGLEC5, SIGLEC6, SIGLEC7, SIGLEC8, SIGLEC9, SIRPA, SIRPB1, SIRPB2, SIRPG, SLAMF1, SLAMF6, SLAMF7, SLAMF8, SLC3A2, SLITRK4, SORT1, SPAM1, SPINT2, SPN, ST3GAL1, ST3GAL4, STIM1, SUSD1, SUSD3, SUSD6, TAPBPL, TARM1, TEK, TF, TFRC, TGFA, TGFBR1, TGFBR2, TGFBR3, TGOLN2, THBD, THY1, TIGIT, TLR1, TLR10, TLR2, TLR3, TLR4, TLR5, TLR6, TLR7, TLR8, TLR9, TM2D3, TMED1, TMED10, TMED2, TMED4, TMEM106B, TMEM123, TMEM132A, TMEM154, TMEM59, TMEM9, TMEM9B, TMIGD2, TNF, TNFRSF10A, TNFRSF10C, TNFRSF13B, TNFRSF13C, TNFRSF14, TNFRSF17, TNFRSF18, TNFRSF1B, TNFRSF21, TNFRSF4, TNFRSF8, TNFRSF9, TNFSF10, TNFSF11, TNFSF12, TNFSF13, TNFSF13B, TNFSF14, TNFSF4, TNFSF9, TREM1, TREML1, TREML2, TXNDC15, TYROBP, ULBP3, VASN, VCAM1, VNN1, VNN2, VSIG4, VSIR, VSTM1

Column: 41586_2022_5028_MOESM4_ESM.xlsx-Table_2-Unnamed_0
Genes (485): ACE, ACVR1, ADAM15, ADAM28, ADAM8, ADAM9, ALCAM, ALK, ALPL, AMIGO3, ANPEP, ANTXR2, APLP2, APMAP, APP, ASGR2, ATP1B1, ATP1B3, ATP6AP2, BCAM, BSG, BST1, BST2, BTLA, BTN2A1, BTN3A1, BTN3A2, BTN3A3, C16orf54, C1orf162, C2CD2L, C5orf15, C6orf89, CA12, CA4, CADM1, CANT1, CCDC47, CD101, CD109, CD14, CD160, CD177, CD180, CD2, CD200, CD200R1, CD207, CD209, CD22, CD226, CD24, CD248, CD27, CD274, CD276, CD28, CD300A, CD300E, CD300LB, CD300LF, CD300LG, CD302, CD320, CD33, CD34, CD36, CD38, CD3D, CD3E, CD3G, CD4, CD40, CD40LG, CD44, CD46, CD47, CD48, CD5, CD52, CD55, CD58, CD59, CD6, CD68, CD69, CD7, CD70, CD72, CD74, CD80, CD83, CD84, CD86, CD93, CD96, CD99, CD99L2, CDCP1, CDH1, CDH13, CDH17, CDH2, CDH5, CDH6, CEACAM1, CEACAM21, CEACAM3, CEACAM4, CEACAM5, CEACAM6, CEACAM8, CEMIP2, CHL1, CIAO3, CLEC10A, CLEC12A, CLEC17A, CLEC1B, CLEC2B, CLEC2D, CLEC4A, CLEC4C, CLEC4D, CLEC5A, CLEC7A, CLSTN1, CLSTN3, CNNM4, CNTN1, CPD, CPM, CR1, CR2, CRIM1, CRLF2, CRTAM, CSF1, CSF1R, CSF2RA, CSF2RB, CSF3R, CTLA4, CX3CL1, CXCL16, DDR1, DDR2, DLL1, DLL4, DPEP2, DSC1, DSC2, DSC3, DSCAML1, DSG1, DSG2, EFNB1, ELAPOR1, EMB, EMC1, ENG, ENPP1, ENPP3, ENPP4, EPCAM, EPHA1, EPHA2, EPHA4, EPHB1, EPHB2, ERBB2, ESAM, EVI2A, EVI2B, F11R, FAM234A, FAM241A, FAM241B, FAS, FASLG, FCAR, FCER1A, FCER2, FCGR2A, FCGR2B, FCGR3A, FCGR3B, FCMR, FCRL2, FCRL3, FCRL4, FGFR1, FGFR2, FGFR3, FGFR4, FLT3LG, FNDC3B, FOLR2, FZD10, FZD9, GALNT1, GFRA2, GGT1, GINM1, GLG1, GLMP, GOLM2, GP5, GP6, GPA33, GPNMB, GYPA, HAVCR2, HCST, HEG1, ICAM1, ICAM2, ICAM3, ICAM4, ICOS, ICOSLG, IFNGR1, IGF1R, IGF2R, IGFLR1, IGSF6, IGSF8, IL10RB, IL12RB1, IL12RB2, IL15RA, IL17RA, IL18R1, IL1R1, IL1R2, IL1RAP, IL21R, IL2RA, IL2RB, IL2RG, IL33R, IL3RA, IL4R, IL5RA, IL6R, IL6ST, IL7R, ITFG1, ITM2A, ITM2B, ITM2C, JAG1, JAG2, JAM2, JAM3, JAML, JTB, KEL, KIR2DL1, KIR2DL2, KIR2DL3, KIR2DL4, KIR2DL5A, KIR2DS2, KIR3DL2, KIR3DS1, KIT, KLRB1, KLRG1, KLRK1, KTN1, L1CAM, LAIR1, LAMP1, LAMP2, LAMP3, LAMP5, LDLR, LEPR, LIFR, LILRA2, LILRA4, LILRA5, LILRB1, LILRB2, LILRB3, LILRB4, LMAN1, LMAN2, LMAN2L, LRIG1, LRP10, LRRC15, LRRC25, LRRC32, LSR, LTB, LY6G6F, LY75, LY9, LYNX1, LYPD2, LYVE1, M6PR, MAGT1, MARCO, MCAM, MCEMP1, MEGF10, MEGF9, MELTF, MERTK, MET, MILR1, MME, MOSPD2, MPEG1, MPL, MPZL1, MPZL2, MRC1, MRC2, MST1R, MUC1, NCAM1, NCLN, NCR2, NCR3, NECTIN1, NECTIN2, NEGR1, NFAM1, NOMO2, NOTCH4, NPTN, NRCAM, NRP1, NRP2, NRROS, NT5E, NTRK1, OLR1, OSCAR, OSTM1, PAM, PCDH11X, PCDH17, PDCD1, PDGFRB, PEAR1, PECAM1, PI16, PIGR, PIK3IP1, PILRA, PLAUR, PLVAP, PLXDC2, PLXNB2, PLXNC1, PLXND1, PODXL, PRNP, PROCR, PTGFRN, PTK7, PTPRA, PTPRC, PTPRCAP, PTPRE, PTPRF, PTPRJ, PTPRK, PTTG1IP, PVR, RECK, RELT, RET, RNF130, SCARF1, SDC1, SDC2, SDC4, SDK2, SEL1L3, SELL, SELP, SELPLG, SEMA4A, SEMA4B, SEMA4C, SEMA4D, SEMA6B, SEMA7A, SIDT2, SIGIRR, SIGLEC1, SIGLEC10, SIGLEC14, SIGLEC5, SIGLEC7, SIGLEC8, SIGLEC9, SIRPA, SIRPB1, SIRPB2, SIRPG, SLAMF1, SLAMF6, SLAMF7, SLAMF8, SLC3A2, SLITRK4, SORT1, SPINT2, SPN, ST3GAL1, STIM1, SUSD1, SUSD6, TAPBPL, TARM1, TEK, TF, TFRC, TGFA, TGFBR2, TGFBR3, TGOLN2, THBD, THY1, TIGIT, TLR1, TLR10, TLR2, TLR3, TLR4, TLR6, TLR7, TLR8, TLR9, TM2D3, TMED1, TMED2, TMED4, TMEM123, TMEM132A, TMEM154, TMEM59, TMEM9, TMEM9B, TMIGD2, TNF, TNFRSF10A, TNFRSF10C, TNFRSF13B, TNFRSF13C, TNFRSF14, TNFRSF17, TNFRSF18, TNFRSF1B, TNFRSF21, TNFRSF4, TNFRSF8, TNFRSF9, TNFSF10, TNFSF11, TNFSF12, TNFSF13, TNFSF13B, TNFSF4, TNFSF9, TREM1, TREML1, TREML2, TXNDC15, TYROBP, ULBP3, VASN, VCAM1, VNN1, VNN2, VSIG4, VSIR, VSTM1

Column: 41586_2022_5028_MOESM4_ESM.xlsx-Table_3-Unnamed_3
Genes (88): ALCAM, APP, BST2, BTLA, CADM1, CD160, CD177, CD2, CD200, CD209, CD22, CD24, CD244, CD274, CD34, CD40LG, CD44, CD47, CD52, CD6, CD70, CD80, CD84, CD86, CD96, CDH1, CEACAM1, CEACAM5, CEACAM6, CLEC2B, CLEC2D, CSF1, DSG1, DSG2, EFNB1, ESAM, F11R, FASLG, FCER2, FLT3LG, GLG1, GP1BA, ICAM1, ICAM2, ICAM3, ICAM4, ICOSLG, JAG1, JAM2, JAM3, KLRG1, L1CAM, LAIR1, LY9, NCAM1, NECTIN1, NECTIN2, PECAM1, PLAUR, PLXNB2, PTPRC, PVR, SDC1, SELL, SELP, SELPLG, SEMA4A, SEMA4C, SEMA4D, SEMA7A, SLAMF1, SLAMF6, SLAMF7, SLAMF8, SPN, THY1, TIGIT, TNF, TNFSF10, TNFSF11, TNFSF12, TNFSF13, TNFSF13B, TNFSF14, TNFSF4, TNFSF9, ULBP3, VCAM1

Column: 41586_2022_5028_MOESM4_ESM.xlsx-Table_3-Unnamed_4
Genes (91): ALCAM, CADM1, CD1D, CD200R1, CD209, CD226, CD27, CD28, CD38, CD40, CD46, CD48, CD55, CD58, CD72, CD74, CD80, CD84, CD8A, CDH1, CEACAM1, CEACAM5, CEACAM6, CEACAM8, CR2, CRTAM, CSF1R, CTLA4, DSC1, DSC2, DSC3, EPHB1, EPHB2, ESAM, F11R, FAS, FGFR1, FLT3, ICAM1, ICAM3, ICOS, JAM3, KIR3DL1, KIR3DL2, KIR3DS1, KLRB1, KLRF1, KLRK1, L1CAM, LILRA4, LILRB1, LILRB2, LILRB4, LRP10, LY9, MRC1, NCAM1, NECTIN1, NECTIN2, PDCD1, PECAM1, PLXNB2, PLXNC1, PLXND1, PODXL, PTPRC, PVR, SELL, SELP, SELPLG, SEMA4D, SIGLEC1, SIGLEC10, SIRPA, SIRPG, SLAMF1, SLAMF6, SLAMF7, SLAMF8, TIGIT, TNFRSF10A, TNFRSF10C, TNFRSF13B, TNFRSF13C, TNFRSF14, TNFRSF17, TNFRSF1B, TNFRSF21, TNFRSF4, TNFRSF8, TNFRSF9
